Source: Rummagene, which extracts columns of genes from supplementary tables. Genes are given as human symbols even where the study used another organism, and not in the table's order.

Genes (289): AANAT, ABCB9, ABTB3, ACACB, ACOX2, ADAMTS14, ADCY1, ADGRE1, ADGRE3, ADGRG3, ADGRG5, ADM, ADORA2B, AKR1C1, AMPD3, ANGPT4, AQP8, ARHGAP24, ARHGEF28, ARRDC3, ASIC1, ATP2B1, ATP8A1, BAALC, BAHCC1, BCL11A, BIRC3, BIRC7, BNC2, BTG2, BUB1B, C11orf96, C1orf162, C3orf80, C8B, CAMKV, CARD14, CARNS1, CASP5, CCL1, CCL13, CCL20, CCL24, CCL3, CCL3L3, CCL4, CCL4L2, CCL8, CCM2L, CD14, CD1D, CD244, CD274, CD300E, CD36, CD38, CD48, CD59, CD84, CDT1, CEBPA, CHST13, CLDN1, CLEC17A, CLEC4D, CLEC4E, COL15A1, CPXM1, CSF2, CSF3, CSPG4, CST7, CSTA, CXCL2, CXCL3, CXCL5, CXCL6, CXCL8, CXCR3, CYSLTR1, DAZL, DLK1, DMBX1, DOP1B, DTX4, DUSP2, DUSP8, EBF1, EBI3, EFNA5, ELOVL7, EPB41L1, ERRFI1, ETV3L, F3, FABP4, FABP5, FAM124A, FCGR2A, FCMR, FGF13, FKBP5, FLT1, FOXO6, FYB1, GALM, GATM, GBP5, GCH1, GGT5, GLCCI1, GLIS3, GMPR, GPD1, GPR141, GPR18, GPX3, GRIK3, GZMB, HCAR2, HCAR3, HCK, HECW2, HILPDA, HOXA13, HOXC4, HOXC8, HS3ST2, HSPA12A, HTR7, HUNK, IER3, IGSF10, IL1A, IL1B, IL23A, IL24, IL2RA, IL33, IL36G, IL36RN, IL6, INHBA, IPCEF1, IQSEC3, IRAG1, ISG20, ITGA1, ITGAD, IZUMO4, LGI2, LIF, LILRA1, LILRB1, LIMK2, LRRC20, LRRC32, MAMDC2, MAP1A, MARCKS, MARCO, MB21D2, MEPE, MFSD2A, MMP10, MMP12, MMP13, MMP3, MMP8, MNDA, MS4A14, MS4A7, MSR1, MT2A, MTUS1, MUC17, MUCL1, MYB, MYBL2, NAMPT, NANOS1, NEDD4L, NFKBIZ, NHSL2, NKX3-1, NR4A3, NT5E, NT5M, NUP210, OLFML2B, OSM, P2RX5, PADI2, PAQR5, PCM1, PDE4B, PHOSPHO1, PI3, PIK3C2B, PIM2, PKIG, PLA2G4A, PLAU, PLD4, PLK1, PMFBP1, PPBP, PPP4R4, PTGES, PTGIR, PTGS2, PTX3, PYROXD2, RAPGEF4, RASD2, RCAN1, RETN, RFTN2, RGS14, RGS16, RIPOR2, ROR2, ROS1, RTN4R, S100A12, S100A8, S100A9, SAMSN1, SAT1, SDS, SEMA3G, SEPTIN11, SERPINA9, SERPINB10, SERPINB2, SERPINB4, SERPINB7, SERPINE2, SGSH, SLAMF1, SLC1A2, SLC25A37, SLC2A6, SLCO4C1, SNAI3, SOCS3, SORL1, SPECC1, SPTLC3, STAC, STC1, SUCNR1, TBC1D12, TGM5, THEM6, THNSL1, TMCC2, TMEM38A, TMEM88, TMOD1, TNC, TNF, TNFAIP6, TNFRSF21, TNFSF10, TNFSF15, TNIP1, TNIP3, TOGARAM2, TRAF1, TREM2, TREML1, TRIM36, TSLP, UBASH3B, UBXN10, UROC1, USP44, VWA5A, VWF, WDR54, WFDC1, WIPF3, ZBED3, ZBED6, ZC3H12A, ZNF366, ZNF618, ZP3
Column: mmc1.xlsx-DEGs_Control_activated_Human-geneSymbol; mmc1.xlsx-DEGs_Control_activated_Human-baseMean

Genes (542): ABCA1, ABCB9, ABCC5, ACACB, ACSL1, ADA, ADAMTS7, ADGRE1, ADGRL1, ADORA2B, AHR, AJM1, ALDH5A1, ALMS1, AMPD3, ANKLE1, ANLN, AOAH, ARHGAP11A, ARHGAP19, ARHGAP33, ARRDC3, ASB2, ASF1B, ASIC1, ATAD2, ATAD5, ATOSB, ATP2A3, ATP2B1, ATP8A1, AUNIP, AURKA, B2M, BARD1, BBC3, BCL7A, BHLHE40, BIRC3, BLM, BMP1, BNIP3, BRCA1, BRCA2, BST1, BST2, BTG1, BTG2, BUB1, BUB1B, C3, CBLN3, CBX2, CCL2, CCL3, CCL4, CCL5, CCL8, CCM2L, CCNA2, CCNB1, CCNB2, CCND1, CCNE1, CCNF, CCNO, CCRL2, CCSAP, CD14, CD180, CD274, CD300A, CD300E, CD300LB, CD83, CD84, CDC20, CDC25B, CDC6, CDCA2, CDCA5, CDCA7L, CDCA8, CDK1, CDK5R1, CDKN2C, CDKN3, CDT1, CEBPA, CELF2, CELSR3, CENPE, CENPF, CENPH, CENPI, CENPN, CENPP, CENPQ, CEP55, CHAF1A, CHAF1B, CHEK1, CHEK2, CHTF18, CIP2A, CISH, CKAP2, CKAP2L, CKB, CKS1B, CLEC4D, CLEC4E, CLSPN, CMC2, CNR2, CNTROB, COL4A2, CP, CPXM1, CSF2, CSF2RB, CSF3, CTDSPL, CX3CR1, CXCL11, CXCL2, CXCL3, CXCR3, CYSLTR1, DDX11, DDX60, DGAT2, DGKG, DHFR, DHX58, DISP3, DLGAP5, DMPK, DNAJC1, DNAJC9, DOP1B, DSN1, DTL, DTX4, DUSP2, DUSP8, DUT, E2F1, EBI3, ECT2, EFCAB11, EFNA5, EFR3B, EGR1, EPAS1, EPB41L1, EPHX1, EPS8, ERFE, ERO1A, ERRFI1, ESPL1, EZH2, FABP4, FABP5, FADS2, FAM111A, FAM43A, FANCA, FANCD2, FANCI, FBXO48, FBXO5, FCRLB, FEN1, FGD2, FGR, FIGNL1, FJX1, FKBP5, FOXM1, FPR1, FPR2, FZD1, GAMT, GAS6, GATM, GBP2, GBP3, GBP5, GCH1, GCNT2, GEN1, GINS1, GINS3, GJA1, GLIS3, GMNN, GMPR, GPR18, GPR183, GPSM2, H2AC25, H2AZ2, HAUS4, HAUS5, HAUS6, HAUS8, HCAR2, HCK, HDAC7, HEATR9, HECW2, HIF1A, HILPDA, HIRIP3, HMGB2, HMOX1, HOXC4, HROB, IER3, IFI44, IFI44L, IFIT1, IFIT3, IGFBP4, IL10, IL17RA, IL18, IL18BP, IL19, IL1A, IL1B, IL1RN, IL23A, IL36G, IL6, INHBA, IQGAP3, IRF7, ISG15, ISG20, ITGB7, IZUMO4, JAG1, JAK2, JDP2, JUP, KBTBD6, KDM5B, KDM6B, KIF11, KIF14, KIF20B, KIF22, KIF23, KIF2C, KIFC1, KNL1, KNSTRN, KNTC1, LAIR1, LGALS3BP, LGALS9, LHX2, LIF, LIG1, LIMK2, LMNB1, LRFN4, LRR1, LRRC20, LRRC8C, LTB, LTBP4, MAD2L1, MALT1, MARCKS, MARCO, MASTL, MB21D2, MBOAT1, MCM2, MCM3, MCM4, MCM5, MCM6, MCM7, MCM8, MEF2C, MELK, METRN, MFAP3L, MICAL2, MIS18A, MIS18BP1, MKI67, MLKL, MMP10, MMP12, MMP13, MMP2, MMP25, MMP8, MMS22L, MS4A14, MS4A4A, MS4A7, MSR1, MSRB2, MTFP1, MTFR2, MTMR7, MX1, MX2, MYBL2, MYH14, MYO1F, NAMPT, NANOS1, NAV2, NCAPD2, NCAPG2, NCAPH, NDC1, NEDD4L, NEMP2, NET1, NFKBIZ, NHERF1, NHSL2, NLRC3, NMRAL1, NOTCH1, NPTXR, NR4A1, NR4A2, NR4A3, NRM, NSL1, NT5M, NTN1, NTNG2, NUP210, NUP85, OAF, OAS2, OAS3, ORC1, ORC6, ORM1, OSBPL3, OSM, PAK1, PAQR4, PARP14, PARP9, PCM1, PCNA, PDE4B, PHF19, PHLDA1, PHOSPHO1, PIM2, PKIG, PKMYT1, PLA2G4A, PLAU, PLD4, PLK1, PMAIP1, PMF1, POC1A, POLA1, POLD1, POLE, PPARD, PPBP, PPFIA3, PPFIA4, PRDM1, PRDX5, PRELID3A, PROCR, PRR11, PRR33, PSMB10, PSMB9, PSME2, PSTPIP2, PTCH1, PTGER2, PTGES, PTGIR, PTGS2, PTPN22, PTPRO, PXYLP1, PYROXD2, QPRT, RAB27A, RACGAP1, RAD51B, RASGRP3, RCAN1, RECQL4, RFC4, RFC5, RFFL, RFTN2, RGS14, RGS18, RGS2, RHOBTB1, RHOQ, RHOU, RIGI, RNF122, RNF24, RPA1, RPA2, RRM1, RRM2, S100A4, S100A8, SAMD9L, SAMSN1, SAPCD2, SAT1, SELENOH, SEMA4A, SEPTIN11, SERPINB2, SERPINE1, SERTAD1, SGSH, SHISA5, SHMT1, SIGLEC1, SIPA1L2, SKA2, SKP2, SLAMF7, SLC24A3, SLC25A37, SLC29A1, SLC2A6, SLC39A8, SLC7A11, SLC9A9, SLFN5, SMAD7, SMC2, SMC4, SMIM3, SOCS1, SOCS3, SP100, SPAG4, SPAG5, SPATA13, SPDL1, SPECC1, SPP1, ST3GAL6, STARD5, STAT1, STIL, STMN1, STX11, SUV39H1, SYNE3, SYT7, TACC3, TAP1, TAPBP, TAPBPL, TBC1D12, TBC1D16, TBC1D31, TBC1D8, TCF19, TEDC1, TENT5A, TFAP4, TFDP2, TGFB3, TGM2, THEM6, THNSL1, TIMELESS, TIPIN, TK1, TMCC2, TMEM158, TMEM38A, TMOD1, TNF, TNFRSF21, TNFSF10, TNFSF15, TNIP1, TNIP3, TNNI2, TNS1, TONSL, TOP2A, TOPBP1, TPX2, TRAF1, TRAIP, TREM1, TREM2, TREML1, TREML4, TRIM36, TRIM59, TRIP6, TTF2, TXNIP, UBASH3B, UBE2C, UBE2L6, UBE2T, UNG, UPP1, USP18, VRK1, VWA5A, VWF, WDHD1, WDR54, WDR62, WDR76, WDR90, WEE1, XYLT1, ZBED3, ZBED6, ZC3H12A, ZGRF1, ZWILCH
Column: mmc2.xlsx-orthologous_genes_OR-geneSymbol; mmc2.xlsx-orthologous_genes_OR-geneSymbol_1

Genes (202): ABCA1, ABCB9, ACSL1, ADA, ADAMTS7, ADGRE1, ADGRL1, ADORA2B, ALDH5A1, AMPD3, ANLN, ARHGAP11A, ARRDC3, ASIC1, BBC3, BCL7A, BHLHE40, BIRC3, BNIP3, BRCA1, BUB1, BUB1B, C3, CBX2, CCL2, CCL3, CCL5, CCL8, CCNB2, CCRL2, CD14, CD180, CD274, CD300A, CD83, CD84, CDT1, CEBPA, CELF2, CELSR3, CENPF, CISH, CLEC4D, CLEC4E, CNR2, CP, CSF2, CSF2RB, CSF3, CX3CR1, CXCL2, CXCL3, CXCR3, DGKG, DMPK, DTX4, DUSP8, E2F1, EFR3B, EPS8, ERO1A, EZH2, FABP4, FABP5, FADS2, FANCA, FANCD2, FGD2, FKBP5, FOXM1, FPR2, FZD1, GAMT, GAS6, GATM, GBP2, GBP5, GCH1, GINS1, GLIS3, GMPR, GPR18, HAUS8, HCAR2, HCK, HILPDA, HMOX1, IER3, IGFBP4, IL10, IL17RA, IL18, IL19, IL1A, IL1B, IL1RN, IL23A, IL36G, IL6, INHBA, IQGAP3, IRF7, ISG20, ITGB7, JAG1, JUP, KDM6B, KIF11, KIF23, KNL1, KNTC1, LGALS9, LHX2, LIF, LMNB1, LRRC20, LRRC8C, MASTL, MCM2, MCM3, MEF2C, METRN, MKI67, MMP13, MMP2, MMP8, MS4A14, MS4A7, MSR1, MYBL2, NAMPT, NANOS1, NDC1, NFKBIZ, NLRC3, NPTXR, NR4A3, NTN1, NUP210, ORC1, ORC6, ORM1, OSM, PAK1, PDE4B, PHF19, PKMYT1, PLAU, PLD4, PLK1, PMAIP1, POC1A, PPBP, PROCR, PSTPIP2, PTCH1, PTGER2, PTGES, PTGS2, PTPN22, PTPRO, QPRT, RASGRP3, RCAN1, RFFL, RHOBTB1, RHOQ, RHOU, SAMSN1, SAPCD2, SERPINB2, SGSH, SHMT1, SKP2, SLAMF7, SLC25A37, SLC7A11, SLFN5, SMAD7, SOCS3, SPAG4, SPP1, STX11, SYNE3, TCF19, TFAP4, TGM2, THEM6, TMOD1, TNF, TNIP3, TOP2A, TPX2, TRAF1, TREM1, TREM2, TREML1, UNG, UPP1, VWF, XYLT1, ZC3H12A
Column: mmc2.xlsx-orthologous_genes_AND-geneSymbol; mmc2.xlsx-orthologous_genes_AND-geneSymbol_1

Paper: PMC10826738
